Paper: PMC11829914
Source: Rummagene, which extracts columns of genes from supplementary tables. Genes are given as human symbols even where the study used another organism, and not in the table's order.

Column: 401_2025_2857_MOESM7_ESM.xlsx-ST_DEG_Iba1_CoMvPaM_PaMup-DEG_Microglia_CoM_vs_PaM
Genes (179): ACADSB, ACOT4, ADAM9, ADGRG2, ADORA3, AHCYL1, ALG13, ALKAL2, ANKRA2, ANKRD11, ARHGAP15, ARHGAP25, ATG13, ATG3, ATP5MGL, AXIN2, BLTP3B, C21orf91, CARS1, CCDC186, CCDC40, CCNK, CFAP46, CIB3, CLVS1, CMC1, COL20A1, COL4A4, CYP27C1, DCHS1, DCK, DDHD1, DDX60, DMXL1, DNTTIP2, DOP1B, DPH6, DPP6, EDIL3, EMD, EPHB1, ESRP1, ETFA, EVA1A, FAM180B, FAM240C, FOXO1, GABRA1, GAK, GBP4, GCC2, GFPT1, GIMAP2, GLOD4, GOLPH3, GORASP1, GPRC6A, GRIK2, GSTO2, GSTP1, HCAR1, HLA-DQA1, HMCES, INHBC, JPH3, KCNK13, KCNQ2, KDM4A, KIF5C, KNL1, KRT15, KRT28, LBR, LCMT1, LIN28B, LUC7L, MADD, MAGT1, MAPK10, MEOX2, MINDY3, MRPL47, MRPS33, MS4A14, MTMR3, MUC12, NCLN, NDP, NOP10, NPPA, NUP85, OCM, ONECUT2, OR10H4, OR2T27, OR7G2, ORAI3, OSGEPL1, OXCT2, PARP1, PCED1B, PCP2, PDZD11, PFKFB3, PGM2, PIK3R1, PIPOX, POLR3A, POPDC1, POU3F1, POU5F2, PRF1, PRKCG, PRKCSH, PRORP, PRSS48, PTGES, PTPRR, PTPRT, QRSL1, R3HDM4, RAB27B, RBM20, RFFL, RFNG, RGS1, RHOQ, RHOV, RLBP1, RMI2, RNF145, RNF38, SEC23IP, SERPINA9, SF3B3, SGCE, SLC32A1, SNUPN, SOAT2, SPA17, SPAAR, SPAG9, SPIRE1, SRCIN1, SRGAP2B, SUZ12, TAS2R45, TBC1D4, TIPE1, TLE1, TMC2, TMED8, TMEM116, TMEM79, TNFAIP1, TNFAIP2, TNIK, TOMM6, TPD52L2, TPM1, TRIM64C, TRMT13, TSC22D3, TWSG1, UNG, UQCRC2, WASHC1, WDFY4, WSB1, XAGE5, XRCC5, ZC3H12B, ZDHHC13, ZFP82, ZNF346, ZNF444, ZNF469, ZNF639, ZNF717

Column: 401_2025_2857_MOESM7_ESM.xlsx-ST_DEG_Iba1_CoMvPaM_CoMup-DEG_Microglia_CoM_vs_PaM
Genes (110): ACADS, ACP5, ADD2, AFP, AGL, AICDA, AIDA, APOL4, ATP5F1D, BANP, BEST2, BLOC1S3, BMI1, C16orf54, CACNA1F, CASP2, CCDC169, CCDC3, CDK10, CDK18, CGA, CKMT1A, COL7A1, COX5A, CRISPLD1, CRYGS, DEFB105A, DHRS2, DUS3L, E2F6, EEA1, EIF2B1, ENTREP1, ETNPPL, FABP6, FBXL15, FBXW8, FMO3, GDF1, GIPC3, GP5, GPC2, GPX8, GSDME, HK1, HOXA7, HVCN1, IFT52, IPMK, ITPRIPL2, IZUMO2, KLHDC8A, KLHDC8B, KRTAP4-7, LNX2, LRRIQ3, MAP2K5, MBLAC1, MED24, MGMT, MMP19, MSL1, MYT1L, NRBP1, NRIP3, OR2T6, OR4A16, OXCT1, OXSR1, PAGE2, PDCD11, PECR, PFKFB4, PGM5, PLPPR1, PPP1R9A, PRRG1, PSMB10, PTF1A, RANGAP1, RCHY1, REM2, RNF215, RPS4Y2, RPSA, S1PR2, SAMD4A, SAMD7, SLC13A5, SLC6A6, SMIM28, SMURF1, SPAG8, SPATA21, SPATA31G1, SSBP1, TBC1D23, TBXT, U2AF2, UBE3B, VAC14, VN1R4, VPS13B, ZMAT2, ZNF207, ZNF250, ZNF502, ZNF615, ZNF804A, ZSCAN31

Column: 401_2025_2857_MOESM7_ESM.xlsx-ST_DEG_GFAP_CoMvPaM_PaMup-DEG_Astrocytes_CoM_vs_PaM
Genes (252): ABHD16B, ACE, ADCYAP1, ADGRE1, ADIPOQ, AGK, ALDH1A3, ALG1L2, ALLC, AMER2, ANK2, ANKRD1, APBA2, ARHGAP28, ARHGAP29, ARMH3, ASGR1, ATXN3L, BCAT2, BCL9, BDH1, BOK, BRCA2, BRME1, BRPF3, BTG4, C12orf57, C18orf54, C3, CAPN10, CARMIL2, CAV3, CCDC82, CCR9, CCT8, CD36, CDH3, CDK6, CES1, CGNL1, CHODL, CHTF18, CIBAR2, CILK1, CLDN1, CLEC12B, CMTR2, COL4A2, COPS8, CPQ, CRYL1, DAB1, DCSTAMP, DDX42, DEFB124, DENR, DNMT3B, DOCK10, DUOXA1, EBPL, EEF1E1, EFHB, EIF1AY, EIF3D, EMC9, EMILIN1, EXOG, FAM170A, FBXO10, FBXO31, FCER1G, FGF17, FGF20, FGF7, FGFR2, FIBP, FLAD1, FLG2, FNIP1, FOXL2NB, FOXRED1, FTCDNL1, FXN, FZR1, GALNT10, GALNT7, GALR3, GAPVD1, GAREM1, GARIN5B, GBA2, GDF15, GJA1, GJA3, GLIS2, GLRA3, GOLGA6A, GOLGA8F, GPNMB, GPR135, GPR17, GRAMD1C, GRAMD4, H3-5, HBEGF, HOXD13, HS3ST1, HSPA4L, HYCC2, IFFO2, IFITM2, IL26, INO80C, INSC, INSL4, IQGAP1, ISL1, ITGA6, ITGB8, ITM2C, KCNN1, KLC4, KRT28, KRTAP1-1, KRTDAP, KYAT3, LCN6, LGALS2, LIX1L, LMLN, LRP2, LRP3, LRRC75A, LYL1, LYSET, MACROH2A2, MAP3K1, MASP1, MATCAP2, MCL1, MED4, MESP2, METTL6, MGMT, MLX, MLYCD, MMP13, MRGPRX3, MS4A6A, MYOF, NAA30, NCOA5, NFE2L2, NIPAL3, NPR2, NPSR1, NSD3, NT5C2, ODAD2, OR10Q1, OR13A1, OR4C15, OR6C74, OSBPL10, P3H4, PAK1IP1, PCSK9, PDX1, PFKFB2, PHF19, PHLDB2, PIGZ, PIK3C3, PIWIL1, PKIB, PLPPR3, PNKD, POMT1, PPAT, PPP1R8, PPP3CC, PPP6C, PRAMEF10, PRAMEF6, PRDM15, PROSER2, PRR15L, PSG8, RAB25, RALBP1, RASL10A, RD3L, REP15, REXO2, RHBDD1, RIMKLB, RNF32, ROCK1, RPUSD3, SAXO6, SERPINA3, SIMC1, SLC10A3, SLC10A5, SLC12A6, SLC18B1, SLC2A8, SLC35B2, SLC6A3, SLC7A13, SLURP2, SNAP23, SNX7, SPATA20, SPEM2, SPMIP5, SPOCK2, SPTA1, ST6GALNAC6, TBCC, TBX15, TCEAL9, TMEM270, TMEM273, TMEM50A, TMTC1, TNIP2, TNS4, TOP3B, TOR4A, TPH2, TROAP, TSKS, TSPAN9, TTC31, TXNRD1, UBE2D2, UBQLN1, VARS1, VEPH1, VIT, WDR46, WNT16, WRAP53, ZFP36, ZIM2, ZNF350, ZNF460, ZNF547, ZNF639, ZNF678, ZNF865

Column: 401_2025_2857_MOESM7_ESM.xlsx-ST_DEG_GFAP_CoMvPaM_CoMup-DEG_Astrocytes_CoM_vs_PaM
Genes (639): AASS, ABHD14B, ABHD16A, ACLY, ADAM15, ADAM8, ADGRB1, ADGRD1, ADGRG1, AGO4, AIF1, AKAP11, ALAS2, ALDH1A2, ALX4, ANK3, ANXA9, AP2M1, ARFGEF2, ARHGAP17, ARHGAP19, ARHGEF2, ARHGEF25, ARHGEF39, ARIH1, ARL6IP1, ARL6IP5, ARLN, ARPC5, ARPC5L, ASB6, ASIP, ASPHD1, ASPNAT, ASPRV1, ATP13A1, ATP1A1, ATP1A3, ATP1B1, ATP6V0C, ATRX, ATXN3, AUH, B3GAT1, BANF2, BASP1, BHLHA15, BPHL, BPNT1, BPTF, BRAF, BTAF1, BTBD6, BTNL8, BUB3, C11orf42, C13orf46, C14orf39, C19orf47, C19orf81, C1orf105, C1orf198, C2orf78, C3orf52, CACNG7, CACTIN, CAMK2A, CAMK2N1, CAMSAP2, CAPRIN2, CASP14, CAVIN3, CBY3, CCDC120, CCDC150, CCDC180, CCDC88A, CCNB1IP1, CCR10, CD163, CD180, CD300H, CD59, CDC42EP4, CDC50A, CDHR2, CDK5R1, CEMIP, CEP135, CEP44, CFAP144, CFAP36, CHLSN, CHRNA9, CIART, CIMIP4, CITED1, CKLF, CLSTN3, CMBL, CNTNAP3, COX15, COX6A1, COX6C, COX8C, CPNE6, CPXCR1, CSDE1, CSNK2A2, CTNNA1, CTSH, CTU1, CUL1, CXCL1, CXXC5, CYGB, DCST1, DDX31, DDX49, DECR1, DEFB105A, DENND4A, DHX32, DHX33, DNAH10, DPH5, DPP10, DSC1, DUX4, DYNLRB2, EBF4, ECH1, ECHDC1, EED, EFCAB12, EFCAB5, EFHC2, EFL1, EID2B, EIF2B1, EIF4A2, EIF4G3, ELAC2, ELMO2, EMC10, EME2, ENTPD3, EPM2A, EPS15L1, ERBB4, ERC2, ERCC3, EXPH5, F11, F8A1, FABP9, FAM171A1, FAM186B, FAM220A, FAM221B, FAM228A, FAM228B, FAM53B, FASLG, FBLL1, FBXL8, FBXO24, FBXO8, FGA, FGF13, FH, FKBP2, FKBP6, FLVCR2, FNBP1L, FNDC4, FOXI1, FRG2, FRMD6, FTSJ3, FUT3, GAD1, GBP6, GCA, GDI2, GFPT1, GLS, GNA15, GNG14, GORASP1, GP1BA, GPATCH1, GPHA2, GPR149, GPR83, GREM2, GRIA1, GRIN1, GRIN2A, GRK1, GSTK1, GTF2F1, GTF2H1, GTPBP6, GYPA, GZMB, H1-6, H2AC25, H4C6, H4C8, HACD3, HBQ1, HDGF, HEXA, HMCES, HMGA2, HMX2, HOOK3, HRC, HRNR, HSD3B1, HSPA13, HSPBP1, HTN1, HUS1B, HYAL3, IDI1, IFNA2, IFNK, IFNLR1, IKZF3, IL11RA, IL16, IL17D, IL17RA, IL17RD, IL23R, IL2RA, IL33, IL7, IMPDH2, IRX6, ITFG1, ITGA10, ITGA4, IZUMO1R, JAK2, JAKMIP2, JUNB, KANSL1L, KATNA1, KBTBD11, KCNG3, KCNV1, KDELR1, KDM4A, KHDC4, KIAA1549L, KIF3A, KLF1, KLF11, KLF16, KLHDC7B, KLHL7, KLRF2, KMT2A, KRT78, KRT9, KRTAP4-2, KRTAP5-6, LAMTOR5, LANCL3, LDHAL6B, LIAS, LMO3, LPAR5, LRIG2, LRMDA, LTBP1, LTO1, LY6E, LYPD6B, LYSMD1, LYST, LZTFL1, MACF1, MAEL, MAGEA11, MAGEF1, MALRD1, MAMDC4, MAP2K2, MAP3K14, MAPK9, MAPKBP1, MASP2, MAZ, MCF2L, MCM9, MCTS1, MCU, MDC1, MED10, MED7, MED8, METTL25, MFAP5, MFSD6L, MGAT4D, MID1, MKRN2OS, MMP2, MMP24, MOAP1, MPC2, MPV17, MPV17L, MRGPRD, MRPL27, MRPL36, MRPL47, MRPS10, MRTO4, MS4A18, MSTO1, MTBP, MTFP1, MTFR1L, MTHFD2, MTNR1B, MYL3, MYO18A, NAT8, NCLN, NDUFA2, NDUFAF3, NDUFAF6, NDUFV2, NECAP1, NEFM, NEGR1, NELL2, NEURL3, NIN, NKX6-3, NME8, NOP56, NOTCH1, NOTCH2NLA, NPM2, NRROS, NYAP1, OPN5, OPTC, OR10A5, OR10H5, OR51S1, OR52E1, OR52E2, OR52E5, OR52R1, OR5J2, OR7A5, OR9G1, ORMDL3, OSBPL7, OXNAD1, P2RX7, PABPC1, PAGE1, PAIP2, PAMR1, PAPSS1, PAQR4, PARM1, PARP1, PCARE, PCDH19, PCGF3, PDE4C, PDE6H, PDLIM1, PEAR1, PECR, PEMT, PF4, PGAM4, PHETA1, PHF12, PHKA2, PIGT, PLB1, PLCXD3, PLEC, PLLP, PLXDC1, PLXDC2, PNKP, PNO1, PODXL2, POLA1, POLE3, POLR1C, POM121C, POP4, POU2AF2, PPARA, PPCS, PPIP5K1, PPM1D, PPP1R14D, PPP1R15B, PPP1R2, PROB1, PRPF38B, PRR13, PRR16, PRR36, PRRG3, PRRT2, PRSS22, PRSS53, PSCA, PSMC5, PTBP1, PTGS2, PTPN22, PTTG2, RAB11A, RAB3A, RAB44, RABGAP1L, RANBP9, RANGRF, RASL12, RBM47, RCAN2, RDH11, REEP2, REG3G, REPIN1, RFPL2, RGL1, RGL4, RGS12, RHCE, RHEBL1, RILP, RIMKLA, RING1, RMDN3, RNF125, RNF128, RNF157, RNF175, RNF5, RPL19, RPL22, RPL29, RPL39, RSAD1, RSRC2, RTL10, RTP5, SAMD4A, SAR1B, SARAF, SCN11A, SCN5A, SCO1, SDE2, SDHAF4, SEC61G, SEMA3B, SEPHS1, SEPTIN3, SERPINA5, SERPINB4, SERPINE1, SETMAR, SGF29, SGSM2, SH3GL1, SHISA7, SKIL, SLC12A9, SLC16A9, SLC17A7, SLC25A17, SLC25A46, SLC26A2, SLC27A3, SLC3A1, SLC44A2, SLC44A3, SLC45A3, SLC48A1, SLC5A4, SLC61A1, SLC6A8, SLC7A10, SLCO3A1, SMG5, SMG6, SMIM30, SMIM8, SNCA, SNCG, SNED1, SNURF, SNX27, SOD2, SPACA5B, SPACA9, SPACDR, SPATA2L, SPATA31E1, SPCS1, SPHK1, SPIDR, SPINK6, SPTBN2, SRR, SRRM3, SRSF12, SSTR5, STBD1, STIM1, STMN3, STRBP, STX7, SULT4A1, SVOP, SYNC, SYNPO, SYP, SYPL1, TACC1, TAF2, TAF6, TANK, TAP1, TAP2, TARM1, TAS2R9, TBCB, TBX4, TDRD10, TEP1, TERF2IP, TEX52, TGM1, THRAP3, THRSP, THSD7B, THUMPD1, TIGD6, TLCD4, TMBIM4, TMBIM6, TMC2, TMEM138, TMEM144, TMEM151B, TMEM156, TMEM176B, TMEM213, TMEM255B, TMEM35A, TMEM37, TMEM50B, TMSB4X, TNFRSF11A, TNRC6A, TNRC6B, TOR1A, TPI1, TPPP2, TPSD1, TRAF1, TRAPPC3, TRAPPC5, TRIM55, TRIM69, TRPT1, TSC22D4, TSNARE1, TSNAX, TSPYL4, TTBK1, TTC33, TUBB2A, TUBD1, TUBG2, TXNL4A, TXNL4B, TYR, UBA6, UBE2N, UBE2W, UGP2, UQCR11, URB1, UTP3, VAMP5, VASP, VIPR1, VPS37D, VSNL1, VWC2L, WAPL, WDFY1, WDR11, WDR20, WDR25, WFDC1, WLS, YJU2B, YWHAE, ZBTB20, ZCCHC3, ZNF107, ZNF180, ZNF23, ZNF263, ZNF276, ZNF302, ZNF444, ZNF461, ZNF480, ZNF569, ZNF648, ZNF750, ZNF763, ZNF830, ZNF850, ZNF875, ZSCAN20, ZSCAN9

Column: 401_2025_2857_MOESM7_ESM.xlsx-ST_DEG_Iba1_PaMvsRod_Rodup-DEG_Microglia_PaM_vs_Rod
Genes (113): ACY1, ADGRD2, ALDH2, ANKRD31, ARFGAP3, ARHGAP8, ARPC1B, ATAD3A, BCKDHA, BLOC1S3, BNIP3L, BPIFB6, BRD7, C11orf65, C2orf78, C2orf80, CALML4, CBX4, CDC45, CDK17, CDX2, CLPSL2, COQ7, CRYAB, CTNNAL1, DFFA, E2F6, EDIL3, ELOVL2, FHIP2A, GARIN6, GAS2, GATB, GGA3, GPR107, GPS1, GPX8, GRIK2, HERC5, HSPA2, INPP5A, ISLR, ITIH1, KCTD18, KRT3, KRT38, LPL, MB21D2, MEA1, MMAB, MPST, MSRA, NSUN3, NUDT3, OPRM1, OR52R1, PAK1IP1, PARD6B, PCNX1, PDCD1, PDHX, PHACTR1, PLA2G12B, PLCXD2, PLEC, POTEG, POU5F1, PPIP5K1, PRMT7, PRPSAP2, PRSS37, PTCD1, RAB33A, RAX2, RTRAF, RYR1, SAV1, SCAMP4, SCYL1, SEPTIN7, SERPINB6, SKA2, SKIL, SLC12A9, SLC20A2, SLC23A1, SLC28A3, SLC38A11, SLC41A3, SLC6A6, SMURF1, SNAP29, SPDYE16, SPINK8, SRC, SSTR5, SVIP, TAAR1, TBC1D4, TLCD5, TMC6, TMEM210, TMOD1, TOPBP1, TRAF2, UFSP2, VWA3B, WDR31, ZNF276, ZNF615, ZNF83, ZSCAN1, ZSCAN31

Column: 401_2025_2857_MOESM7_ESM.xlsx-ST_DEG_Iba1_PaMvsRod_PaMup-DEG_Microglia_PaM_vs_Rod
Genes (19): ARHGAP15, ATG13, ATG3, BLTP3B, DCHS1, DCP2, DPP6, FAM180B, FARSA, GORASP1, KCNQ2, OR10H4, ORAI3, PTGES, PTPRT, RBM20, RFNG, SOAT2, TSPAN4

Column: 401_2025_2857_MOESM7_ESM.xlsx-ST_DEG_Iba1_CoMvsRod_Rodup-DEG_Microglia_CoM_vs_Rod
Genes (220): ACAT1, ACOT4, ADAM9, ADGRD2, ADORA3, ALDH2, ALG13, ALKAL2, ANKRD17, ANKRD31, ARFGAP3, ARID4A, AXIN2, BARD1, BCKDHA, BRD7, C2orf78, C2orf80, CALML4, CAVIN4, CBX4, CCNK, CDC45, CDK17, CDK19, CDX2, CFAP46, CFHR1, CHRM1, CIAO1, CIB3, CLDN23, CLPSL2, CLVS1, CNOT2, COL4A4, COQ7, CRYAB, CTNNAL1, CXCL3, DCK, DDAH1, DFFA, DNMT1, DPH6, EDIL3, EFCAB7, ELF4, ETFA, EXOSC7, FAM240C, FCMR, FCRL5, FEZF2, FHIP1A, GABRA1, GAK, GARIN6, GART, GATB, GGA3, GIMAP2, GOLPH3, GPR107, GPRC6A, GPS1, GRIK2, GSTP1, HCAR1, HERC5, HMCES, HNRNPA2B1, HP1BP3, HSPA2, IAPP, IL11RA, INPP5A, IQCF5, ITGAM, ITIH1, KCNK13, KCNK18, KCTD18, KDM2B, KLHL30, KRT28, KRT38, LBR, LCMT1, LRRC61, MAD2L1BP, MAGEB18, MEA1, MED4, MEI4, MEOX2, MPST, MRPL47, MS4A14, MSRA, MTMR10, NCLN, NDP, NECAP2, NFKB2, NFYA, NLN, NSUN3, NUDT3, NUPR2, ONECUT2, OPRM1, OR2T27, OR52H1, PALM, PARD6B, PCNX1, PDCD1, PDHX, PDZK1IP1, PFKFB3, PGM2, PHACTR1, PIK3R1, PIPOX, PLA2G12B, PLCXD2, PLD2, PLEC, PLEKHB1, PLPP6, POTEG, POU5F1, POU5F2, PPIL3, PPIP5K1, PPP1R35, PRKCG, PRMT7, PRORP, PRSS37, QRSL1, RAB33A, RAX2, RFFL, RFX8, RGS1, RHOQ, RHOV, RLBP1, RPS23, RSPH10B2, RTRAF, RYR1, SAV1, SCAMP4, SEC23IP, SEPTIN7, SERPINB6, SF3B3, SGCE, SH3D19, SIRPA, SKA2, SKIL, SLC12A9, SLC20A2, SLC23A1, SLC25A13, SLC28A3, SLC38A11, SLC41A3, SLC5A7, SNUPN, SOHLH2, SPA17, SPAG9, SPDYE16, SPINK8, SRCIN1, SRGAP2B, SSTR5, STARD4, SUB1, SUZ12, SVIP, TAAR1, TBC1D4, TENT5C, TLCD3B, TLE1, TMC2, TMC6, TMEM79, TMOD1, TNFAIP1, TNFRSF10C, TNIK, TOB1, TOPBP1, TPD52L2, TPM1, TPP1, TRAF2, TTC31, UFSP2, UNG, UQCRC2, USP14, VWA3B, WDFY4, WDR90, XPNPEP1, ZFP82, ZNF106, ZNF276, ZNF485, ZNF793, ZNF83, ZSCAN1

Column: 401_2025_2857_MOESM7_ESM.xlsx-ST_DEG_Iba1_CoMvsRod_CoMup-DEG_Microglia_CoM_vs_Rod
Genes (52): ACP4, ACP5, AGL, AICDA, APOL4, BEST2, CARD8, CASP2, CCDC3, CDK10, CRISPLD1, CRYGS, DCP2, DEFB105A, DUS3L, EEA1, EIF2B1, FBXL15, FMO3, GALNT18, GIPC3, GPC2, GSDME, HVCN1, IFT52, IPMK, KLHDC8A, LRRC8E, LRRIQ3, MAP2K5, MYT1L, OR14I1, OR4A16, OXCT1, PDCD11, PECR, PFKFB4, PLPPR1, PPP1R9A, RANGAP1, RPS4Y2, SAMD4A, SAMD7, SLC13A5, SPATA21, SPATA31G1, TBXT, TRIM27, TWIST2, VN1R4, VPS13B, ZNF804A

Column: 401_2025_2857_MOESM8_ESM.xlsx-ORA_WP_Iba1_CoMvPaM_CoMup-gene_ID
Genes (57): ACADS, ACP5, ANLN, APC, ARHGDIG, ATG12, ATP5F1D, BMI1, CACNA1F, CARD11, CASP2, CDIPT, CGA, COL10A1, COX5A, DDOST, DECR2, EIF2B1, FABP6, FOXM1, GAL3ST1, GNG2, HK1, ID3, IRF8, LDLR, MAP2K5, MCM6, MDH1, MELTF, MGMT, PECR, PFKFB4, PLA2G5, PPP1R15A, PTGFR, PTPRCAP, RCHY1, RELB, RPSA, S1PR2, SARDH, SDC2, SERPING1, SETDB1, SIX1, SLC6A6, SMAD2, SMURF1, SPARC, TBXAS1, TGFBR1, TMEM186, TOPORS, TRIM25, U2AF2, VLDLR
